Gene lists read by software from the paper's tables and supplementary files (Rummagene). Names were converted to human gene symbols, whatever the organism studied; row order is not kept.

Genes (5): CTPS2 FGFR4 MGA MIER1 SPEN
Column: 13073_2021_Article_854.nxml--Patient

Genes (6): AKT1 ARID1A CDH1 DIDO1 PIK3CA TP53
Column: 13073_2021_Article_854.nxml--Expected_truncal_mutations

Genes (5): AKT1 ARID1A CDH1 PIK3CA TP53
Column: 13073_2021_Article_854.nxml--OncoGEMINI_truncal

Paper: PMC7995589
